Paper: PMC4045889
Source: Rummagene, which extracts columns of genes from supplementary tables. Genes are given as human symbols even where the study used another organism, and not in the table's order.

Column: pone.0098892.s010.docx-0-Gene_symbol
Caption: miRNAs. From those 186 transcripts, 136 were in reciprocal expression patterns with 40 miRNAs (**Table S5**)  miRNAs and their target mRNAs, responding to valproate treatment in a reciprocal manner during neural differentiation of ESCs. log2 of the mean fold change for each miRNA and mRNA normalized to untreated control is given.(DOCX)  Click here for additional data file
Genes (139): ACTA2, ACTC1, ADAMTS9, ADGRA2, ADGRG6, AGTR2, AHR, ANGPTL1, ANO1, ANTXR2, ANXA5, ARHGAP28, ARHGAP29, ARHGDIB, ARPC1B, BNC2, CA13, CAPN6, CBLN2, CCDC190, CDH5, CHODL, COL12A1, COL1A1, COL1A2, COL6A3, COLEC12, CPED1, CPM, CRYBG3, CYBRD1, CYP1B1, CYP39A1, CYP4F2, DKK2, DKK3, DLC1, EDNRA, EGFLAM, EHD2, ELF4, EMP1, EN2, ERBB3, F11R, FAM163A, FBXL7, FIBIN, FRZB, FZD4, GABRA1, GABRB2, GAD1, GLRA2, GRM1, GRM5, HIC1, HMGA2, HOXA3, HOXA5, HOXB3, HOXB7, HOXB8, HOXC6, HOXD8, IGF1, IGF2, IGFBP3, ITGA5, ITGA9, KCND2, KDELR3, LAMA4, LHFPL2, LPAR1, LPAR4, LRIG3, LRP1B, MEOX2, NEFM, NGFR, NID1, NKAIN2, NRK, NTN1, OMG, OTX1, OTX2, PDE8A, PDGFRA, PDGFRB, PDLIM3, PGAP1, PLAGL1, PRRX1, PTCH1, PTCHD1, RASGRP1, RFLNB, ROR1, ROR2, RSPO2, RSPO3, S100A10, S1PR3, SEMA3D, SEMA5A, SLC27A2, SLC38A4, SLC40A1, SLC7A11, SLIT3, SMOC2, SNAI2, SPHKAP, SPOCK3, STARD13, SULF1, TAGLN2, TBX15, TBX2, TCFL5, TCIM, TFAP2B, TFAP2D, TGFBR2, TIMP3, TMEM26, TNFAIP6, TRHDE, TWIST1, UNC5D, VCL, VEGFD, VSNL1, ZFPM2, ZIC3, ZIC4, ZIC5
